Paper: PMC13799270
Gene lists read by software from the paper's tables and supplementary files (Rummagene). Names were converted to human gene symbols, whatever the organism studied; row order is not kept.

Column: 13073_2026_1755_MOESM3_ESM.docx-2-AKT1
Genes (22): BRAF BCL6 ATRX BMPR1A ALK ARID1A BRCA2 DOT1L AXL BCOR BRCA1 BAX ARAF ATR B2M ATM APC BARD1 BCL2 BAP1 AR AKT3

Column: 13073_2026_1755_MOESM3_ESM.docx-2-KMT2C
Genes (22): NFKBIA NOTCH1 MEF2B MTOR MED12 MSH6 KRAS MAPK1 NOTCH2 NF1 LRP1B MET MAP2K4 NFE2L2 MAP2K1 MSH2 KMT2D MLH1 NF2 PPP2R1A MAP2K2 MYD88

Column: 13073_2026_1755_MOESM3_ESM.docx-2-EGFR
Genes (22): ERBB4 FGFR4 FAT1 ERBB2 EP300 FLCN KEAP1 EZH2 EPHA3 FAT3 FBXW7 FLT1 ESR1 FGFR1 ERCC2 FGFR3 FGFR2 FLT3 FH EPHA5 ETV1 ERBB3

Column: 13073_2026_1755_MOESM3_ESM.docx-2-PPP6C
Genes (22): PRDM1 SF3B1 PTEN RNF43 PTCH1 RAD50 RB1 WT1 RICTOR RET RAF1 PRKN SETD2 RAC1 RIMS2 PTPN11 ROS1 SDHA RARA PREX2 RHOA RECQL4

Column: 13073_2026_1755_MOESM3_ESM.docx-2-BRD4
Genes (22): CASP8 CBL CTLA4 CSF1R CDKN2A CDK8 CIC CDH1 CDC73 CTNNB1 CDK4 CTCF CUL3 KIT CDK12 DNMT3A BTK CDK6 CREBBP CD79B CHEK2 CHEK1

Column: 13073_2026_1755_MOESM3_ESM.docx-2-NOTCH3
Genes (22): PLK1 PIK3R1 PDGFRB POLE XPO1 PBRM1 PGR PDGFRA NTRK2 PDCD1 NTRK3 PMS2 PIM1 NRAS PIK3CA PHOX2B NTRK1 NSD1 POLD1 NUP93 PAX5 PALB2

Column: 13073_2026_1755_MOESM3_ESM.docx-2-FLT4
Genes (21): GRIN2A GNAS HNF1A H3-3A FOXP1 IDH2 IDH1 IL7R GNA11 KDR IRF2 HDAC9 HRAS IRF4 GNAQ GATA3 KDM5A IGF2 JAK3 JAK1 HGF

Column: 13073_2026_1755_MOESM3_ESM.docx-2-SMAD2
Genes (21): TSC2 SMARCB1 TP63 TERT STK11 VEGFA SMARCA4 TP53 TEK SMAD4 VHL TNFRSF14 STAT3 TET2 SPOP U2AF1 STAG2 TRRAP TSC1 SMO TGFBR2

Column: 13073_2026_1755_MOESM3_ESM.docx-4-Gene
Genes (14): PREX2 PIK3CA FBXW7 MED12 APC RNF43 ARID1A LRP1B KRAS NRAS RAD50 SMAD4 BRCA2 TP53

Column: 13073_2026_1755_MOESM3_ESM.docx-5-Gene
Genes (7): APC FBXW7 KRAS SMAD4 PIK3CA ARID1A TP53

Column: 13073_2026_1755_MOESM3_ESM.docx-6-Feature
Genes (8): FBXW7 SMAD4 PIK3CA TP53 ARID1A KRAS APC LRP1B
